Source: Rummagene, which extracts columns of genes from supplementary tables. Genes are given as human symbols even where the study used another organism, and not in the table's order.

Genes (8): CD200 CD248 CD274 CD34 CD36 NGFR NT5E PECAM1
Column: ijms-25-08684.nxml-Table_1-Panels

Paper: PMC11354999
